Gene lists read by software from the paper's tables and supplementary files (Rummagene). Names were converted to human gene symbols, whatever the organism studied; row order is not kept.

Genes (21): SMC3, DDX11, MRE11, TIPIN, STAG2, STAG3, REC8, ESCO1, CCDC88A, PDS5A, TIMELESS, CHTF8, SMC1A, SGO1, LEO1, DSCC1, CHTF18, ZC3H13, WDHD1, NIPBL, PDS5B
Column: pone.0063313.s008.xlsx-Sheet1-Table_S1_RT-PCR_primers_used_to_assess_the_expression_of_21_candidate_human_chromosomal_instability_genes
Caption: **Table S1**  RT-PCR primers used to assess the expression of 21 candidate human chromosomal instability genes. (XLSX)  Click here for additional data file

Paper: PMC3670891
